Gene lists read by software from the paper's tables and supplementary files (Rummagene). Names were converted to human gene symbols, whatever the organism studied; row order is not kept.

Genes (120): AEBP2 AMBRA1 AMER1 APC ARHGAP31 ARID1A ARL6IP5 BCORL1 BMI1 BRPF1 C1orf74 CBX4 CBX8 CCAR1 CDC73 CEP95 COA6 COP1 CTR9 DDIT4 DDX3X DGCR8 DHX15 DROSHA DUSP6 ELP4 EP300 ESRP1 ETV5 FGFR3 GBX2 GGT7 GINS1 GREB1L GRHL2 GTPBP8 HDAC2 HES1 HESX1 ID4 IL17RD IMMP1L IPO13 IWS1 KAT2A KDM1A KDM4C LEO1 LRG1 LZTR1 MAU2 MED16 MED23 MED24 MEN1 MRPL27 NABP2 NKAP NUDT21 OGT OTX2 P4HB PAF1 PAX6 PCGF1 PCGF2 PHC1 PHF6 PLCG1 POU5F1 PPFIA3 PPIE PRDM14 PRPF38B PSMA7 RASA2 RNF2 RPP14 RRM1 RRM2 RTF1 SALL4 SAXO5 SDC3 SEC13 SHOC2 SIN3B SIX4 SMARCA4 SMARCC1 SMARCE1 SMC1A SNAI1 SOS1 SOX11 SOX13 SP8 SPAG17 SPRY4 SPRYD7 SUFU TADA3 TAF1 TAF2 TCF3 TCF7L2 TESK2 TGIF1 TMEM91 UBE2H UBXN2A USP39 VPS39 WAPL WNT5B ZC3H10 ZMYM2 ZMYM5 ZNF385A ZNF551
Column: mmc7.xlsx-TableS6A-Table_S6A_Perturb-Seq_target_phenotype_clustering
Caption: See also Figure **S6**  Table S6. Perturb-seq target phenotype clustering and markers, related to Figures 6 and 7Matrix of pairwise similarity for Perturb-seq coding and lncRNA gene hits by overlap coefficient of normalized density profiles as well as tables of Perturb-seq target versus cell state (normalized density) and gene expression markers for all cell states

Paper: PMC9648144
